Source: Rummagene, which extracts columns of genes from supplementary tables. Genes are given as human symbols even where the study used another organism, and not in the table's order.

Genes (5): C6 C4A C3 C2 C5
Column: ppat.1010346.s008.csv--Unnamed_2
Caption: (**S2 Table**)  Top 200 genes expressed in each cluster from Fig 1.(CSV)  Click here for additional data file

Genes (12): RPL18 RPS23 STIP1 MOGS PADI4 EIF5A PTGES3 PTGER1 RPL30 HSPE1 RPS14 RPS12
Column: ppat.1010346.s007.xlsx-C3_anno-Gene_Name_or_Symbol
Caption: , Fig 1D and **S1 Table**  Marker genes from Fig 1.(XLSX)  Click here for additional data file

Paper: PMC8939820
